Paper: PMC5962605
Gene lists read by software from the paper's tables and supplementary files (Rummagene). Names were converted to human gene symbols, whatever the organism studied; row order is not kept.

Column: 41467_2018_4267_MOESM7_ESM.xlsx-Sheet1-Unnamed_1
Caption: to amino acid transmembrane transport (symport; Supplementary Data 4) and signalling (group enrichment scores, 2.44–2.**5**)  Supplementary Data 5
Genes (15): BABAM2 BRPF1 CABIN1 CBX6 CHD4 EHMT1 HDAC8 HNF1A ING4 KDM3A KMT2A PBRM1 PRMT8 SMARCB1 TADA3

Column: 41467_2018_4267_MOESM6_ESM.xlsx-Sheet1-Unnamed_1
Caption: for gene ontology (GO) terms relevant to amino acid transmembrane transport (symport; Supplementary Data **4**)  Supplementary Data 4
Genes (44): ARL6IP5 CHRM5 PSEN1 SERINC1 SLC10A2 SLC10A7 SLC13A1 SLC13A3 SLC15A4 SLC16A14 SLC17A8 SLC1A1 SLC1A2 SLC1A7 SLC22A3 SLC22A4 SLC24A3 SLC24A4 SLC25A20 SLC25A26 SLC25A3 SLC25A32 SLC25A4 SLC36A4 SLC38A1 SLC38A2 SLC38A4 SLC4A4 SLC4A7 SLC5A3 SLC5A7 SLC6A11 SLC6A12 SLC6A13 SLC6A15 SLC6A2 SLC6A7 SLC6A9 SLC7A1 SLC7A11 SLC7A14 SYK XK YWHAZ
